Paper: PMC9763387
Source: Rummagene, which extracts columns of genes from supplementary tables. Genes are given as human symbols even where the study used another organism, and not in the table's order.

Column: 41387_2022_228_MOESM1_ESM.xlsx-supplementary_table3-Unnamed_7
Caption: Supplementary dataset 1
Genes (74): RNF212, DIXDC1, ZNF471, ZFP57, TDRD12, HECW1, TRH, CACUL1, NAALAD2, MEIKIN, CCDC125, PSMD5, MACROH2A2, LRRC14B, DCAF10, ZNF562, B4GALNT4, ZSCAN10, NOS1AP, DIAPH2, TTC23, ZSCAN26, TMEM91, ZNF875, LTB4R2, LBX2, LCLAT1, GALM, OR2L13, SLC1A2, CFAP161, TRIM55, GSTO2, MUC4, ZCCHC8, GRIK2, C12orf42, SLC25A24, PLEKHM3, CLXN, ZMYND10, EHHADH, PTCHD4, DDX60, CAT, NMI, UBE2T, TAL1, MYCBPAP, GAPDHS, MYL9, GALR1, PDLIM4, AURKC, TRAF3IP2, FOLH1, GLB1L, RUFY1, CHRNE, BLCAP, C1orf141, COQ3, MTNR1B, HOXC4, COL7A1, LEMD3, SRD5A2, LRMDA, HLTF, DOK7, SORBS3, TDRD5, CDK16, PM20D1

Column: 41387_2022_228_MOESM1_ESM.xlsx-supplementary_table5-Unnamed_3
Caption: Supplementary dataset 1
Genes (245): FLI1, CPA3, CCL28, PRRX1, DEMA1, WDR41, DGAT1, MEIS1, BNIP3, TCF25, GAPT, NT5DC1, TPSB2, FOXO1, CSRP2, PTBP3, ATP11A, TMEM141, PLIN1, HSDL2, PANK4, TIMD4, LPL, DGAT2, ACVR1C, PTPRJ, SESTD1, DEFB132, MGLL, ADAMTS16, AGAP5, CLSTN2, LAYN, PPP1R1B, RBP4, ZNF385A, NDUFA10, FGFBP2, RERGL, ABCC9, NPIPB9, PLCL1, POSTN, ANXA3, ME1, ZNF664, FRG1, LPGAT1, PYGL, FCER1A, GNG2, TNMD, TMA7, AFMID, ZNF763, IRF8, TCEA3, HLA-C, GPD1, GFPT1, GOLGA8R, PKP4, LPCAT3, CLDN11, DHDDS, CNDP2, ALDH9A1, CA3, ARL5A, LGALS8, GRK3, CIDEC, GYG2, RBM39, CYP4X1, ZBTB12, FCGR2B, OTUD6B, SLITRK4, TMEM167A, TTC32, ID2, CCBE1, PFKFB1, CAB39L, HADHA, DLG2, XPA, GLIPR1, PTN, PLEK2, TCF21, SREBF1, EHD2, NPM1, S100A8, RNF4, PPP1R12B, USP2, VKORC1L1, TERF2, PJVK, FADS2, KIAA1143, IGF1, COL8A1, NNT, TMEM135, AKR1C3, TAF12, CTSC, PLTP, ADD1, ADIRF, TES, PEMT, MX1, KLHL5, NEGR1, CD209, KLB, TMEM97, SCML1, MDH1, ENPP5, SAA2, BCL6, PPP2R1B, ITLN2, ENO1, ATP5ME, BPNT2, LGALS12, MT1E, ACKR4, ACSL1, STX18, NCAM1, ANKRD36, CGNL1, TPD52L1, PTPRZ1, PPFIA2, THBS2, CLEC3B, CD37, ACO1, LRRC37A2, GZMK, SNX2, LVRN, GMNN, CDO1, MAMDC2, COL3A1, CSPP1, CDH1, KPNA1, UACA, MTCH2, HSD11B1, CMA1, GOLGA8B, IL2RG, CALR, NSF, RNF150, PPP1R14A, GOLT1B, KIAA0753, THNSL2, HSBP1L1, CNKSR2, YIPF4, PLA2G7, ATOSA, HTR2B, SNX4, WSB2, SLC16A1, HMGCL, GSTM5, ID3, AGAP4, DAB2, PGM5, TM9SF3, ERV3-1, CCND1, NOMO2, SCAF11, SCD, CPXM2, NBPF10, RGS6, MICU1, ABCB5, NQO1, KCNA7, TMEM176A, ADORA1, P2RY14, DTNA, MEST, FAM133B, ARGLU1, TIMM10B, MPEG1, NPIPA8, PLN, NDUFV3, NEXN, FIGLA, SAA1, H4C3, TCEAL2, GREM1, RAD21, GASK1B, UHMK1, COL6A3, AKR1C1, CKAP4, CST7, FKBP5, AKR1C2, PTPRQ, CES1, MFSD1, MAP4, ZNF75D, CEP290, SAMD12, TTC9, AGPAT2, ACSL4, SLC25A16, ZBTB48, TNFSF10, CD1C, ABCD2, LHFPL6, OSTF1, SLC29A4, MET

Column: 41387_2022_228_MOESM1_ESM.xlsx-supplementary_table8-Unnamed_8
Caption: Supplementary dataset 1
Genes (181): CMYA5, SCHIP1, TRH, DSCAML1, MEIS3, UBQLN2, NADSYN1, TMEM204, CTNNA1, IFT38, PCSK6, ATP13A5, LRFN5, TSPAN31, DENND4B, APLN, CXCL1, TNS3, TYMP, GALNS, COL23A1, STK39, PDGFB, OR51A4, TLE2, POR, ARMCX1, CADM1, EPB41, NT5C, TPRA1, TMCC2, ANKDD1A, MCTP1, CABP7, STXBP6, DCAF8L1, BMERB1, SVIL, NEU3, TERT, DPP10, TUG1, MAJIN, NAALAD2, BEST1, KLHL32, PCDHA2, PBX3, GPT2, KANK4, OPN4, PUDP, SLC16A9, ESRRG, SLC38A3, RALGPS1, FMO3, MAX, SAE1, RCVRN, DPP6, FAM13C, PTPRN2, MAZ, ARSG, MYOM3, DPYSL4, THOP1, TEAD4, TRAPPC9, SLC16A5, SIGIRR, OR8B12, KDM4C, EPPK1, NKX1-1, PLCH2, PNPLA1, FKBP9, MAD1L1, HCLS1, EEF1A2, VSX2, MSH3, ZSCAN1, TRIR, AHDC1, OSCAR, PATE3, GABARAPL1, ZNF133, PCDHA6, ZNF280B, TRPV6, TALDO1, MRPL53, C11orf87, PCDH9, PNLDC1, LRCOL1, LRAT, SCLT1, APOO, KY, SCGB3A1, MBL2, KNDC1, PLA2G4C, GARIN5B, AGAP1, SLC18A3, QPCT, HSD17B10, ANKRD34C, USH1C, GNL1, RASSF5, SLC12A5, PDE11A, CDC20, MAGEE1, A2M, PPP1R9B, RHNO1, ADAM8, TRPS1, WNT7A, PDZRN3, CDH1, SLC1A2, THBS4, PHOX2B, MAGEB6, ADGRA1, DDX51, CREB5, MT3, LCLAT1, HSDL1, SLC35F3, PIP4K2A, NOM1, LCE1C, NCAN, SARDH, GRIK2, VIPR2, TRIM31, ZXDA, PCDHGA2, TRIM10, C1orf167, TFAP2A, VIPR1, LRBA, PACS2, PHLDB3, GLB1L, INAVA, RBFOX1, SLC6A19, FFAR1, ACSL6, AGTPBP1, KRT7, SAFB2, PIERCE2, EGR4, TMUB1, CELF4, TPCN2, RFESD, TECTB, FGF12, MYLK3, ITGB2, GRIA3, SPEG, GRIA2, RABGGTA

Column: 41387_2022_228_MOESM1_ESM.xlsx-supplementary_table12-Unnamed_7
Caption: Supplementary dataset 1
Genes (250): ATOH1, ZNF154, CADM1, SALL1, GAPDHS, VWA3B, GLIPR1L2, GHITM, S100A13, CD55, DAXX, SLC25A24, PKD2L2, PLD6, DPP6, APAF1, FAM124B, SYN2, HOXA9, DLX5, G0S2, TRIM4, MED4, PENK, LEMD3, TTC23, TRIM31, ECH1, MSX2, GATA4, CD40, HCK, ZBTB49, ZNF471, PSRC1, SEZ6L2, PCLAF, ZNF502, PRKCH, RHBDD1, SP9, DOK7, RXFP3, TCEA3, ARPC2, MYOF, DIO3, TRIM59, PCDHA7, MTHFD2, CBLN1, DIP2C, LFNG, FMOD, SRRM3, EYA4, KRT7, ZNF835, GFI1, SST, RAET1L, CWF19L1, DERL3, ZNF337, PGLYRP1, SLIT3, RAB32, BMP7, S100P, TNFRSF1B, CIDEA, UHMK1, RASEF, HNRNPC, BTBD3, MSX1, VWDE, ADGB, ZSCAN1, MACROD2, NAPRT, RAB11FIP5, SIX1, RARA, PCLO, TAL1, H2BC12, PGBD2, FOXG1, THBS4, BST2, USH1C, ARSB, SEMA6D, TJP1, TOP2A, ITPRIP, GRM7, SYPL2, CWF19L2, SLC25A36, HPS3, NDUFAB1, HNF1B, NFATC4, ATXN2, SNCA, SLC1A2, MTNR1B, REC8, FAM169A, NAA50, RAD21L1, GLB1L, TAOK1, CCNA1, RTN2, RNF220, CLVS2, OLIG1, GRIK2, MEIS1, L3MBTL4, MYRF, ZNF343, FEZF1, GNMT, LDLR, MGA, CCDC169, ZSCAN18, HAAO, LUZP2, UCP1, DENND4A, ASXL3, GSTO2, ELOVL4, PCDHB4, CHST8, ALX1, TCFL5, IRF6, MRPL28, LY75, GRID2, NXPH1, HSF4, HOXA6, LIAT1, GPC5, NEFM, OPRM1, PCDHB3, GABARAPL2, PCDHB11, ZFR2, CFAP299, GALNTL6, SYN3, NRXN3, PCDHB12, VAX1, B3GALNT1, NNT, LVRN, NAA16, EI24, STXBP5L, MCHR2, SLC30A3, ARMC3, LCLAT1, ANO3, HOXA4, C8orf48, PALM2AKAP2, MAGI2, GRIA4, ITPK1, HOXD8, RFX6, HOXD1, RAB3C, CLXN, STIM2, CAT, CITED1, NKX6-2, PPP2R5C, ZDBF2, ZNF221, COP1, PSMA4, ULK4, EPHA7, CA5B, MEIS2, SIM2, ATP10A, GJD2, ZNF229, SYCP2L, SORCS1, KCNAB2, NUBPL, GATA2, CLEC14A, KHDRBS2, MACROH2A2, MOCOS, TDRD12, OPRK1, MRPL32, FBXO39, RNF39, MUC4, MON2, ZNF75A, NEIL1, EXOSC9, ATE1, HIBADH, HLA-DQB2, PCDHGA4, HNRNPH1, HOXB8, COL7A1, PDS5B, PITX2, GSTT1, C10orf53, SLFN12, CHGA, KIAA0040, CENPO, TLL1, AARS2, LBX2, PDLIM4, KLHL7, FZD2, HS3ST2, GALR1, TMEM108, LUZP1, HCN1, SLC29A1, LHX1, NCLN
